Paper: PMC8189436
Gene lists read by software from the paper's tables and supplementary files (Rummagene). Names were converted to human gene symbols, whatever the organism studied; row order is not kept.

Column: mmc2.xlsx-Sheet1-Lists_of_genes_related_to_Inner_Cell_Mass_Epiblast_hypoblast_and_Trophectoderm_identities_curated_from_Petropolous_et_al
Caption: 4 was indeterminate between epiblast and hypoblast (Figure S2A). Averaged expression of classifier genes (**Table S1**)  Table S1. Lineage-classifier genes extracted from (Petropoulos et al., 2016; Stirparo et al., 2018), related to Figure 2
Genes (25): PRICKLE1 SPATS2L DOCK6 LAMA4 TMX4 UACA IL6R MT1H EPHA4 GSC ZC3HAV1 TRIM69 CFLAR PRSS3 USP28 CLDN19 DST PLOD2 IFI16 SPIC NANOGP8 GPR176 CBFA2T2 BMP2 RAB15

Column: mmc2.xlsx-Sheet1-Unnamed_3
Genes (71): ZSCAN10 MAN1C1 ATP8B2 MRC2 FGF4 WNT3 VASH2 MUC4 CXCL12 LIX1L SEPTIN6 CD248 GUCA1A GAD2 NANOG LEFTY1 TNFRSF8 CRIPTO VENTX APOBEC3C ZIC3 NREP TFPI2 GGT1 CCL26 NODAL ATP12A PRUNE2 ADAMTS4 FCGBP ADAMTS12 FBP1 CNR2 CDHR1 APOBEC3G CCDC80 CREB3L1 ETV1 DPPA2 KLF7 MAP4K1 GDF3 REC8 ARSL BEND4 SPP1 IGSF1 APOBEC3D DCLK1 CALB1 PRDM14 ABHD12B ETV4 TRIB2 ARX IFITM1 PMEPA1 IL15 UTF1 HHLA1 C19orf85 MMP9 CAMKV FGF2 GPRC5B TBC1D16 LEFTY2 TFPI CD200 VSNL1 UNC5B

Column: mmc2.xlsx-Sheet1-Unnamed_6
Genes (62): ENC1 TBCA MYL4 COL4A1 RGS9 GPC3 FRZB CMBL FLRT3 ZBTB20 CADM1 TNIP3 HNF1B SRGAP1 SLCO2A1 VCAN APOA1 BMP2 GCKR P3H2 PDGFRA GYPC FN1 PRDM11 CDH11 IGF1 LBH NID2 GJB1 ROBO1 DPP4 LGALS2 FOXA2 COL4A2 P4HA1 CLVS2 MTTP PITX2 CDH2 CACHD1 ITIH5 SYT13 PXDN FNDC4 SERPINH1 PODXL COL18A1 AMOTL1 C12orf75 CHST3 RSPO3 TRIM2 GUCA2A PELI2 DENND2C SERPINE2 SOX17 NRG2 CTSE CPN1 GATA4 TPST2

Column: mmc2.xlsx-Sheet1-Unnamed_9
Genes (473): HSD17B12 JUP PLPP3 MMAB MRPL42 MCFD2 EPRS1 HAND1 ANXA2 PSMB5 SLC38A2 PHGDH AGPAT5 QARS1 COX20 ACKR2 TDRP ZNF750 RTKN PAWR NDUFB2 SLC7A2 PSMD11 NR2F6 CD276 GART DHCR24 DSG2 ADAM9 LMNA PAICS FGFR4 RALGAPA2 MTAP SAPCD2 SMARCC1 LARS1 GOT1 SH3GL3 MORF4L2 ESD PKP3 NDUFB4 GCH1 DLX4 SLC7A4 NME1 VDAC1 FLNB UFD1 ST13 RBM47 TEAD3 NDUFS6 DDB1 FASN FOLR1 ALDH4A1 ADAM15 TGFBR3 S100A16 STARD10 ATP6V0A4 CD55 LYPLA2 CEBPA TFAP2A HEXB CLTC SH2D4A L3HYPDH BTF3 MTHFD1 PRDX2 MPZL1 CLIC3 SLC31A1 MVD AAK1 RHOU ERG28 PAXX PSMC2 CLDN3 VDAC3 COX5A HSPE1 PSAT1 CTSD SLC7A5 PRSS8 VPS29 LARP1 SQLE PKP2 LRRC58 SP6 CLDN4 XAGE2 SUMO3 STARD4 KCNN4 ATP6V1A NDUFS8 ACAT1 SC5D LAMC1 DNAJC6 SHISA5 MGST1 HMGCS1 LIMK2 HIC2 PTPRF UBE2G2 PSMA5 ATP5F1D CTNNAL1 TUBB RCN1 AIF1L GGCT PRELID3B DARS1 JDP2 PWWP2B UBE2A RAI14 MTHFD1L AARS1 CDH1 ATP5MF TMPRSS13 S100A13 ENPEP ASS1 LYN TACSTD2 EHD4 MYO6 S100P ELOVL6 ODAM CALD1 DLX3 MCCC2 SLC25A1 ATP5F1B DSC2 LRP2 PPARG ATP5MC1 KHDRBS3 PTGES RAB11FIP4 CD47 PDXK NLN RALBP1 RGL2 PPME1 TPI1 VGLL1 ARHGAP18 HSPD1 ELOVL1 SMAD5 SOD1 SLC7A8 SHMT2 CD53 SGPL1 TEAD1 CA12 ARID3A HDGF P2RY6 SMPDL3A UQCRQ ZFHX3 GPRC5A ACYP1 RDH11 ACACA SLC28A3 UFC1 MYH10 NUAK2 SNX2 ASAH1 INA TMEM52B RASGRP2 FIGN EFNA1 ANXA6 GRHPR RHOC MYL12B CYP11A1 GAPDH BLMH DHCR7 MOB3B TACC1 DTX4 PLS3 HSP90B1 GALNT10 NENF SLC11A2 COX7C RAB25 TKT H4C3 GREB1L PEBP1 ARPC1B GYS1 UQCR11 YWHAZ KRT19 CRYBG2 NR2F2 DCXR HSD17B7 NAXE STS CD274 LAMP2 GM2A KRT8 KANK4 FDPS WASF2 NDUFB10 SH3BGRL2 PIR OLA1 ANXA8L1 CTH PKIB MDH2 GRAMD2A RANGRF CDC42SE1 DDIT4 METTL26 MYCT1 PSMD1 VAMP8 FUCA2 ASNS ATP5F1A ANLN PKM CSTB ATP6V1B1 IFITM2 SLC5A6 ISYNA1 MSX2 GATA3 CACYBP IRX2 RPAIN HERPUD1 HIKESHI CYC1 GARS1 KPNB1 LAMB1 HAUS1 HAPLN1 TMTC3 GCLM ATP5F1C IRF3 PTGES3 SLC19A2 QPRT ANP32E JPT2 SEM1 EDF1 DNMT3B SFXN4 HINT1 PERP ANXA8 PALLD SETD3 RAB31 PTN ACAT2 CENPX SMAGP POLR2H MSMO1 CCT6A ABCG2 ACLY S100A10 ODR4 MCEE PRPS2 RAB8A CNPY2 TRMU DNAJC1 NDUFA11 OLR1 SFN LRRFIP1 MTHFD2 NSD3 BTG1 PSMD7 HMOX1 STC2 CBLB TDG EZR ABHD4 HTATIP2 GDPD3 GOT2 NDUFS3 TUBA1B IDI1 CYB5A CD24 SCD LAMA1 TRIML1 ZNF165 KRT18 MPP1 PUS7 ATP2B1 PEG10 PGK1 SND1 IARS1 FABP3 SOX4 DNM1L SLC2A1 GALNT11 DUSP6 PMF1 SYDE2 TINCR CAST CCT4 PDGFA HSD17B1 PSMD14 SEC11A SDF2L1 MGST3 CDC42SE2 NARS1 TMPRSS2 REEP1 EMP2 APRT HSP90AA1 TAGLN2 FABP5 FDFT1 FADS1 UBE2J1 ACOX1 CASP2 BRCC3 MYOF GABARAP TRIP6 PSMA7 PFKFB4 TJP3 FABP7 SLC25A13 CLIC1 GNAS DOCK9 FHL2 GRHL1 DAB2 HEBP2 SEMA6A CRIP1 RFLNB NDUFC1 TSPAN15 GAB2 GATA2 GPI S100A6 INF2 HSD17B4 CLCN6 HIP1 ARHGDIA EPCAM ARPC5 ACTB HSP90AB1 DSTN RAB11FIP1 TET2 UCHL3 S100A14 ECHS1 DSP TMSB10 UQCRC1 PTBP3 RASSF2 TES PRDX6 PPA2 CITED2 LARGE2 PLAC8 PCLAF DLG5 SUN3 CCKBR SLC7A7 ATP5MC3 TLE3 CDK6 PRR5 TALDO1 SFXN1 YDJC TPM4 SLC1A3 PLXNB1 DBI ATP6V1C2 CNDP2 ATP5PF ADK MICOS10 PRXL2A NR6A1 ATP5PO EBP PARK7 CANX MYL12A GSTK1 TCF7L2 SLC38A1 FKBP3 TARS1 IMPDH2 DAG1 UBE2I TMEM97 ACTN1 G3BP1 TFRC AHCYL1 PPT1 PSMC6 PUM1 TNNC1 C4BPB PGAM5
